Source: Rummagene, which extracts columns of genes from supplementary tables. Genes are given as human symbols even where the study used another organism, and not in the table's order.

Genes (117): ACTB ACTG1 ALDOA ATP5F1B BCAT1 BTF3 CCND1 CCT3 CD24 CHGA CLDN5 COL5A2 COX5A CXCL14 DCX DDC EEF2 EIF4A1 ELAVL2 ENO1 EVL FRMD4A GAPDH GPBAR1 HMGA1 HSP90AB1 HSPA8 HSPD1 IGFBP5 INSM1 JPT1 KCNK17 LDHA LDHB MAP1B MARCKSL1 MIF MT-CO3 MT-ND1 MT-ND4 NACA NEFM NNAT PCBP4 PCDH7 PEG10 PGAM1 PPIA PTMA QPRT RACK1 RAN RPL10 RPL11 RPL13 RPL13A RPL15 RPL18 RPL18A RPL19 RPL23A RPL27 RPL28 RPL29 RPL32 RPL35 RPL35A RPL36 RPL37 RPL37A RPL39 RPL4 RPL5 RPL7 RPL8 RPL9 RPLP0 RPLP1 RPLP2 RPS11 RPS12 RPS13 RPS14 RPS15 RPS15A RPS16 RPS17 RPS18 RPS19 RPS2 RPS23 RPS24 RPS27 RPS28 RPS29 RPS3 RPS3A RPS5 RPS7 RPS8 RPSA SERBP1 SLC25A3 SLC2A1 SOX11 SYT1 TAGLN2 TIMM13 TLCD3B TMEM97 TMSB4X TPH1 TPI1 TUBB TUBB2B UCP2 UQCRH
Column: NIHMS1595843-supplement-1595843_Supp_Tab3.pdf-0-Unnamed_10
Caption: confirmed the presence of multiple endocrine-like cell types (Fig. 2b). While differences were evident (**Supplementary Table 3**)  Supplementary Table 3. Differentially expressed genes between wHILOs and human islets Gene Ontology: Top 200 differentially expressed genes of Fig. 2b. P value unadjusted (p_val) and adjusted (p_val_adj) for differentially expressed genes and p value (p value) and Benjamini correction (Benjamini) for Gene Ontology (GO) analysis were determined by default setting of Seurat40 and DAVID42, respectively

Genes (77): ALDH1A1 ARPC1B ATP5F1E ATP6V1G1 B2M BEX1 CD59 CD63 CHGB CLDN7 CLU COX17 COXFA4L3 CPE CSTB CTSZ CYSTM1 DEPP1 DPM3 ELF3 ERO1B FAP FKBP2 FTH1 FTL FXYD3 FXYD5 GCG GPX3 H2AJ HLA-A HLA-B HLA-C HLA-E HSD17B14 HSPB1 IDS IFI27L2 INS ITM2B JUNB KLHL41 LOXL4 MUC13 NAA20 NPC2 NUPR2 PAM PAPPA2 PAPSS2 PCP4 PCSK1N PEMT PPP1R1A PSAP PTP4A3 PTPRN SCG2 SCG5 SERF2 SERPINA1 SLC30A8 SLC7A2 SMIM22 SMIM24 SPINT2 TGM2 TIMP1 TM4SF4 TMED10 TMEM176A TMEM176B TTR TUBA1B UCN3 VAMP8 VGF
Column: NIHMS1595843-supplement-1595843_Supp_Tab3.pdf-0-Unnamed_16

Genes (120): ACTB ACTG1 ALDOA APOC1 ATP5MC3 ATP5MJ BASP1 BEX3 BTF3 CALB2 CCDC28B CCND1 CCT3 CD24 CD99 CFL1 CHGA CHODL CLDN5 COX5A CYCS DCX EEF2 EIF4G2 ELAVL2 ELAVL3 ENO1 FADS2 GAP43 GAPDH GNG3 H3-3A HMGA1 HMGB3 HMGCS1 HSBP1 HSP90AB1 HSPA8 HSPD1 IGDCC3 IGFBP2 IGFBP5 ITGB1BP1 JPT1 KCNK17 LDHB LIMD2 MAP1B MARCKS MARCKSL1 MIF MLLT11 MYL6B NEFL NEFM NR2F1 NREP PCBD1 PCDH7 PLEKHJ1 PLPPR5 PPIA PRDX2 PTMA QPRT RAB3B RACK1 RAN RPL10 RPL13 RPL13A RPL18 RPL18A RPL27 RPL28 RPL29 RPL32 RPL35 RPL35A RPL37 RPL37A RPL39 RPL6 RPL8 RPL9 RPLP0 RPLP1 RPS14 RPS15 RPS16 RPS17 RPS18 RPS19 RPS2 RPS23 RPS29 RPS3A RPS5 RPS7 RPS8 SLC25A3 SNCG SOX11 SQLE STMN1 STMN2 STMN4 TAGLN2 TFF3 TIMM13 TLCD3B TMEM132A TMSB10 TMSB4X TPI1 TUBB TUBB2B UBB UQCRH YWHAZ
Column: NIHMS1595843-supplement-1595843_Supp_Tab3.pdf-0-Unnamed_23

Genes (72): ABCC8 AQP3 ARPC1B B2M BAIAP3 BHLHE41 BMP5 CALD1 CD59 CHGB CLDN7 CLU COXFA4L3 CPE DHRS2 EDN3 EEIG1 ELF3 FTH1 FXYD2 GAD2 GPX2 GPX3 H2AJ HLA-A HLA-B HLA-C HOOK2 HSPB1 IDS IER3 JUNB KCNK3 MEIS2 MT-CO1 MT-CO2 MT1E MT2A MTUS1 NPC2 NUPR2 PARVB PCP4 PCSK1 PCSK1N PKIB PLAC8 PRG4 PRSS23 PSAP PTPRN RBP4 RPL36AL S100A11 S100A6 SCD5 SEC11C SELENOM SHISAL2B SMIM22 SQSTM1 SST STAT3 SVIP TGM2 TIMP1 TMEM176A TMEM176B TOMM7 TTR TUBA1B VAMP8
Column: NIHMS1595843-supplement-1595843_Supp_Tab3.pdf-0-Unnamed_29

Genes (111): ABCC3 ANXA2 ANXA4 APLP2 ARPC1B ATP1B1 B2M BACE2 BIRC3 CAV2 CCL2 CD24 CD44 CD59 CD63 CD74 CDC42EP1 CEACAM7 CFTR CLDN10 CLDN2 CLDN4 CLDN7 COXFA4L3 CRP CTSD CTSH CXCL1 CXCL8 CYBA CYSTM1 DEFB1 DST DSTN DUOX2 DUOXA2 ELF3 FAM3B FTH1 FXYD2 GPX2 HIF1A HLA-A HLA-B HLA-C HLA-E HSPB1 IER3 IFITM2 IFITM3 IL32 INS ITGB1 ITM2B JUNB KLF6 KRT18 KRT19 KRT7 KRT8 LCN2 LGALS3 LGALS4 LITAF LPP MMP7 MT-CO2 MT-CYB MUC1 NFIC NFKBIZ OLFM4 ONECUT2 PDZK1IP1 PERP PIGR PLPP2 PMEPA1 PSAP RBP1 REG1A RPS27L S100A11 S100A6 SAT1 SERINC2 SERPINA1 SERPINA5 SLPI SMIM22 SOD2 SPINT2 SPP1 SQSTM1 TACSTD2 TAPBP TGM2 TIMP2 TM4SF1 TMBIM6 TMC5 TMSB10 TNFAIP2 TNFRSF12A TNFSF10 TPM1 TSPAN8 TSPO VAMP8 VMP1 VNN1
Column: NIHMS1595843-supplement-1595843_Supp_Tab3.pdf-0-Unnamed_41

Genes (147): ACTB ACTG1 ALDOA APOC1 ARK2C ATP5F1A ATP5F1B BASP1 BCAT1 BEX3 BTF3 CCDC28B CCND1 CCNI CD24 CDH2 CELF2 CENPM CFL1 CKB CLDN5 COXFA4 CYCS DBN1 DCC DCLK1 DCX DDC DNMT1 EEF1B2 EEF2 EIF1 EIF4A1 EIF4EBP1 EIF4G2 ELAVL2 ELAVL3 ENO1 FADS1 FRMD4A GABBR2 GAP43 GAPDH GNG3 GRIK1 GSTP1 H2AZ1 HMGA1 HMGB3 HSPD1 IGDCC3 IGF2BP1 IGFBP2 ITGB1BP1 JPT1 KCNK17 KDM2B KPNA2 LDHA LDHB LIMD2 MAP1B MARCKSL1 MEX3A MIF MLLT11 MRPL37 MYL6B NACA NEFL NEFM NKAIN4 NNAT NOP56 NR2F1 NREP NRN1 PCBP4 PCDH7 PCLAF PFN2 PHB2 PHGDH PTMA QPRT RAB3A RACK1 RAN RPL10 RPL11 RPL13 RPL13A RPL18 RPL18A RPL28 RPL29 RPL32 RPL35 RPL37A RPL39 RPL39L RPL4 RPL5 RPL6 RPL7A RPL8 RPLP0 RPLP1 RPS12 RPS13 RPS14 RPS15 RPS15A RPS16 RPS17 RPS18 RPS19 RPS2 RPS23 RPS24 RPS3A RPS5 RPS7 RPS8 RPSA SBK1 SLC25A3 SLC38A1 SLIT1 SMS SNCG SOX11 STMN1 STMN4 SYT1 TLCD3B TMEM132A TMEM97 TMSB10 TMSB15A TMSB4X TNNT1 TPI1 TPPP3 TUBB TUBB2B UQCRH
Column: NIHMS1595843-supplement-1595843_Supp_Tab3.pdf-0-Unnamed_46

Genes (46): ALDH1A1 AQP3 ARPC1B ATP6V0E1 B2M CD59 CHGB CLU COXFA4L3 CPE CSTB ELF3 FTH1 FTL FXYD2 FXYD3 GNAS HLA-A HOOK2 IER3 INS ITM2B JUNB MEIS2 MT-CYB MT1E MT2A NPC2 PAM PPY PRSS23 PSAP S100A11 S100A6 SCG2 SEC11C SELENOM SLC30A8 SOD2 SPINT2 SQSTM1 SVIP TM4SF4 TMEM176B TTR VMP1
Column: NIHMS1595843-supplement-1595843_Supp_Tab3.pdf-0-Unnamed_53

Genes (80): ARK2C ATCAY ATP5MC3 BCAT1 BEX3 CACYBP CCT3 CENPF CKB CLDN5 CLSPN CRABP1 CRABP2 CYCS DCLK1 DCX DDC DLK1 DPYSL5 ELAVL2 ELAVL3 ENO1 FABP7 GAP43 GAPDH GNG3 GPM6B HMGB3 HMGN2 HNRNPA1 HSPD1 IGDCC3 IGF2BP1 IGFBP2 IGFBP5 INSM1 LDHB LIN28A LIN7A MAP1B MKI67 MLLT11 NEFL NEFM NES NNAT NR2F1 NREP NRN1 PEG10 PHGDH PLPPR5 PTMA PTTG1 QPRT RPL11 RPL18 RPL29 RPL5 RPL8 RPLP0 RPS2 RPS3A RPS8 SERBP1 SLC16A1 SOX2 STMN1 STMN2 STMN4 SUMO2 THY1 TLCD3B TMEM97 TMSB15A TPI1 TTYH1 TUBB2B UBE2C VCAN
Column: NIHMS1595843-supplement-1595843_Supp_Tab3.pdf-0-Unnamed_60

Genes (57): BMP2 CAD CCL5 CHD8 CMPK1 CREBBP CSF3 CTPS2 CXCL1 CXCL2 CXCL3 CXCL5 CXCL8 DPYD ENTPD1 ENTPD4 EP300 FZD6 IL11 IL12A IL1A IL1B INHBA MAPK9 NFAT5 NFATC3 NFKBIA NGFR NLRC4 NLRP3 NOD2 NT5C2 PLCB4 POLA1 POLR1E POLR2B POLR3B PPP2R5A PPP2R5C PPP3CA PRIM1 PRIM2 PRKX PSEN1 SENP2 SFRP4 SIAH1 SMAD2 TCF7L1 TGFB2 TK2 TNF TNFRSF1B TNFSF13B TXNRD1 UMPS WNT5A
Column: NIHMS1595843-supplement-1595843_Supp_Tab1.pdf-0-Genes
Caption: metabolic and cytokine signaling pathways, as well as WNT signaling (Extended Data Fig. 1i, **Supplementary Table 1**)  Supplementary Table 1. Differentially expressed genes during hADSC self organization Gene Ontology: Top Features in each gene cluster of Extended Data Fig. 2c. P values for Gene Ontology (GO) analysis determined by default setting of DAVID42

Genes (73): ACACB ACSL1 ADIPOR1 ANAPC7 ATP5F1A ATP5F1B ATP5F1C ATP5MC1 ATP5MC3 ATP5MF ATP5MG ATP5PB ATP5PF ATP6V0D1 ATP6V1D ATP6V1F BUB1 BUB1B CCNA2 CCNB1 CCNB2 CDC20 CDC25C CDK1 COX5A COX6A1 COX7A2 COX7A2L COX7B COX8A COXFA4 CYC1 MAD2L1 MAPK8 MCM3 MCM5 NDUFA1 NDUFA10 NDUFA6 NDUFA7 NDUFA9 NDUFAB1 NDUFB1 NDUFB10 NDUFB2 NDUFB3 NDUFB4 NDUFB6 NDUFB9 NDUFC2 NDUFS1 NDUFS2 NDUFS5 NDUFS6 NDUFS7 NFKB1 NFKBIB PKMYT1 PLK1 PPA2 PRKAG2 PRKCQ RELA RXRA SDHC SDHD STAT3 TTK UQCR11 UQCRC2 UQCRFS1 UQCRHL YWHAB
Column: NIHMS1595843-supplement-1595843_Supp_Tab1.pdf-1-CDC45

Genes (24): CCL2 CCL28 CCL3 CCL7 CSF1R CXCL6 EGFR HGF IFNE IFNGR1 IL15RA IL1R1 IL21R IL4R IL6 IL6R LIF TGFB1 TGFB3 TNFRSF10A TNFRSF10B TNFRSF10D TNFSF10 VEGFA
Column: NIHMS1595843-supplement-1595843_Supp_Tab1.pdf-2-RELT

Genes (6): WNT2B WNT4 WNT5A WNT7A WNT7B WNT9A
Column: NIHMS1595843-supplement-1595843_Supp_Tab5.pdf-0-Gene
Caption: violin plot statistics for Extended Data Figs. 2d, 8b and 8i are provided in **Supplementary Table 5**  Supplementary Table 5. Violin plot elements

Paper: PMC7872080
